Paper: PMC7013550
Gene lists read by software from the paper's tables and supplementary files (Rummagene). Names were converted to human gene symbols, whatever the organism studied; row order is not kept.

Column: ijms-21-00449.nxml--HMGN
Caption: proteins to chromatin regulatory sites, suggest that they are required for proper cellular function. **Table 3**  HMGN in Disease. Studies on the role of HMGN proteins in different diseases published in English language. Reference given as PMIDHMGN1HMGN2HMGN3HMGN4HMGN5
Genes (5): HMGN1, HMGN2, HMGN3, HMGN4, HMGN5
